Paper: PMC12254767
Gene lists read by software from the paper's tables and supplementary files (Rummagene). Names were converted to human gene symbols, whatever the organism studied; row order is not kept.

Column: mmc1.xlsx-工作表1-Relative_quantification_of_the_gene_expression
Genes (5): ATP1A1, CDH1, CDH2, KERA, KRT5
